Source: Rummagene, which extracts columns of genes from supplementary tables. Genes are given as human symbols even where the study used another organism, and not in the table's order.

Genes (71): GAB2 ZDHHC3 SPRY4 CABP4 SEC22C ZNF584 VAMP5 FBXL20 SEC24C MIDN MYOZ3 FBXO46 CDK19 GLIS2 KIF21B PFN1 TOM1L2 ARHGEF18 PRELID1 AAK1 SLC48A1 HTR3B HNRNPA1 ZFP3 SLC12A4 TIMM17B FAM107A DCAF12 PRAF2 ENAH RNPS1 GPRC5A GLG1 STAC2 EFNA5 AGPAT3 PCDH7 SIDT2 VSX2 ANKRD52 ZNF563 SH3GL1 PODXL ARF3 IGFBP5 ELP3 VSIG10 RNF26 POTEM SUMO1 MAP1A MMP16 TTYH3 RCC2 CFL1 TBC1D20 ZBTB47 KREMEN1 CPLX2 ARAP1 ZBTB7A MKNK2 EFNA2 MDM4 MMP24 SH3PXD2A ZBTB7B UBN1 ACTR1A LRP1 LIMD2
Column: 12935_2024_3450_MOESM2_ESM.xlsx-target-Table_S1_related_to_Fig_3A_The_name_of_genes_identified_as_potential_targets_of_miR-342-5p_as_predicted_by_four_algorithms

Paper: PMC11328471
